Gene lists read by software from the paper's tables and supplementary files (Rummagene). Names were converted to human gene symbols, whatever the organism studied; row order is not kept.

Genes (14): CD163, CD34, CD4, CD68, CD8A, CR2, ERG, FLI1, KDR, LMO2, LYVE1, PDPN, PECAM1, WT1
Column: fonc-12-790332.nxml--Designation
Caption: dual differentiation pattern for both endothelial and histiocytic markers (109) ( Figure 4 , **Table 5**)  Summary of immunohistochemical characteristics of LCACD163CD68LysozymeCD4CD11cFactor XIIICD31BMA120UEA-1FLI1LYVE1VEGFR2Claudin-5LMO2Factor VIIIERGCD34WT1CD8CD21S100D2-40CKEMAVimKi67 (range, median, IQR)

Paper: PMC8861295
